Paper: PMC3487959
Gene lists read by software from the paper's tables and supplementary files (Rummagene). Names were converted to human gene symbols, whatever the organism studied; row order is not kept.

Column: 1471-2105-13-272-S2.xlsx-SuppTable3_csv-symbol
Caption: the two colon cancer biopsy datasets used in the Gene Expression Antiprofiles Results section [38,40,5**2**]  Additional file 2Table S3. Colon cancer anti-profile. Contains Affymetrix probeset ids and normal expression median and median absolute deviation  Click here for file
Genes (440): A2M, ABCA12, ABCA13, ABCG5, ABHD2, ACVR1B, ADAMDEC1, ADGRE2, ADGRF5, ADGRG3, ADGRL4, ADH4, ADH6, ADTRP, AEBP1, AKAP19, AKR1C1, ALDH1A1, ALDH3A1, ALDH6A1, ANGPT2, ANGPTL2, ANO4, ANXA10, APLNR, AQP9, ARL17B, ART3, ASAH2, ASB4, ASB9, AZGP1, B3GNT6, BBS5, BCL2A1, BCL2L15, BDNF, BEST2, BTNL9, C19orf33, C1R, C4BPA, C4BPB, C5AR1, C6orf58, CA1, CALD1, CALML4, CAPN11, CAPN12, CAPN6, CCL11, CCL26, CCL28, CCL3, CCL4, CCN6, CD109, CD93, CDH5, CEACAM8, CFTR, CHI3L1, CHST4, CLCA1, CLCA2, CLDN10, CLDN18, CLDN2, CLEC4E, CLEC5A, CLRN3, CNTN3, COL11A1, COL16A1, COL17A1, COL1A2, COL3A1, COL5A2, COL6A3, COL8A1, COLGALT2, COXFA4L2, CPA2, CPA3, CSF3R, CSGALNACT1, CST1, CTLA4, CTNNA2, CXCL11, CXCL17, CXCL5, CXCL9, CXCR2, CYP1A1, DBN1, DCN, DDI1, DDR2, DDX43, DENND1C, DGKB, DIO2, DLD, DMKN, DNAJC5B, DOK3, DRC9, DRP2, DTNA, EHF, ELF3, ELF5, ELN, ENPEP, ENTREP1, EPHA1, ESM1, F2RL2, F5, FABP1, FAM149A, FAP, FBXW4, FCAR, FCN1, FCRL5, FERMT3, FFAR2, FGB, FGD5, FGL2, FGR, FIBIN, FLRT3, FMO3, FOLR1, FPR1, FPR2, FSTL5, GABRP, GABRR1, GALNT15, GCNT3, GDPD5, GGT5, GLIS3, GOLT1A, GP2, GPA33, GPHRB, GPR68, GREB1, GTF2IRD1, GUCA2A, GYPA, GZMB, HCAR2, HEPACAM2, HGF, HLA-DPA1, HMGCL, HNMT, HOMER3, HPN, HSD17B11, HSD17B2, HSD3B1, HTR2A, IDO1, IFI44L, IFITM1, IFITM2, IFITM3, IFNG, IGLL5, IL13RA2, IL17A, IL18RAP, IL1A, IL1RN, IL22, IL24, IL2RA, IL6, INHBA, IPO5, IQCJ-SCHIP1, IRF7, ISLR, ISYNA1, ITLN1, JCHAIN, JHY, KCNJ15, KCTD1, KIF23, KLHL3, KLK11, KLK12, KLK6, KLK7, KLK8, KLRG1, KNL1, KRT20, KRT23, KRT6A, KRT6B, KRT7, KYNU, L3MBTL4, LAMB3, LBP, LCP2, LEMD1, LILRB3, LRMDA, LRRC15, LRRC36, LUM, MAB21L2, MACC1, MAGEA11, MAGEA12, MAGEA4, MAGEA6, MAGEB2, MAGEC1, MALL, MAP2, MARCO, MB, MEP1A, MFAP4, MME, MMP1, MMP10, MMP19, MMP20, MMP3, MMP7, MMP8, MNDA, MOV10L1, MRPL11, MRPS10, MRPS22, MS4A12, MS4A7, MSLN, MSMB, MSRB2, MTCL1, MTUS1, MTUS2, MUC2, MUC6, MYEOV, NAT1, NAT8, NEBL, NINJ2, NME5, NNMT, NOS3, NOSTRIN, NOX4, NR5A2, NRDE2, NRXN3, NTM, NXF3, ODAM, OLR1, OPRM1, OPTN, OR2L13, OR51E1, OSM, PAH, PAPSS2, PARP12, PBK, PCDH17, PCDH18, PCDHB15, PCLAF, PCNX2, PCOLCE, PCP4, PDE4DIP, PGC, PHACTR3, PHGDH, PIGR, PIPOX, PKIA, PLAT, PLEK, PLEKHB1, POSTN, POU2F3, PPP1R1C, PPP1R9A, PPP2R2C, PRAME, PRF1, PROM2, PRSS1, PRSS8, PRUNE2, PTGES, PTGFR, PTGS1, PTPN20, PTPN7, PTPRH, PWWP3B, QKI, RAP1GAP2, RCN3, REG1A, REG1B, REG3A, REN, RGS20, RGS3, RGS4, RLN2, RNF186, RNF43, ROBO2, RPE65, RPP30, RPSA2, RTL8A, S100A12, S100A8, S100A9, S100B, SAA2, SCARA5, SELE, SELP, SEMA6D, SEMG1, SERPINA3, SERPINA7, SERPINB2, SERPINB3, SERPINB4, SERPINB7, SERPINF1, SERPING1, SHC4, SIPA1L2, SLAMF8, SLC11A1, SLC16A7, SLC1A7, SLC25A26, SLC28A3, SLC2A14, SLC2A3, SLC39A2, SLC45A4, SLC6A8, SLCO1B3, SLITRK6, SLN, SMAD9, SNAI2, SNRPN, SOHLH2, SOX2, SPARC, SPDEF, SPP1, SPRR1A, SPRR1B, SPRR2A, SPTLC3, ST3GAL5, STARD13, STC1, STEAP4, STK31, STK33, STMN2, STON2, SULF1, TAGAP, TANC2, TARS2, TDO2, TFPI2, TGIF1, TGOLN2, THAP4, THBS2, TLR2, TLR7, TMCC1, TMEM71, TMPRSS3, TMPRSS4, TNC, TNFAIP6, TNIP3, TNS1, TNS4, TPM4, TPRG1, TPSAB1, TREM1, UBE2L3, UGT1A6, UGT1A8, UNC93A, UQCC4, UTS2, VCAM1, VCAN, VIPR1, VNN2, VSIG1, VWA5A, VWF, WARS1, WDR72, WFDC1, WT1, ZG16, ZIC1, ZNF283, ZNF814, ZNF85, ZSCAN18

Column: 1471-2105-13-272-S3.xlsx-SuppTable4_csv-symbol
Caption: associated median expression and median absolute deviation of expression are provided in Additional file **3**  Additional file 3Table S4. Universal cancer anti-profile. Contains Affymetrix probeset ids and normal expression median and median absolute deviation  Click here for file
Genes (709): ABCA12, ABCA13, ABCB4, ACMSD, ACOT12, ACSL6, ADAMDEC1, ADGRF1, ADGRV1, AGR2, AGR3, AIM2, AKAP14, AKR1B10, AKR1C4, AMER2, ANKRD30A, ANKRD45, ANXA10, APOC1, ARAP3, ARFGEF3, ARHGAP44, ARL11, ARL14, ARPP21, ARSL, ARX, ASB5, ASCL1, ASPM, ASTN1, ASTN2, ATP10B, ATP2B2, AURKB, BAALC, BCAT1, BCL2A1, BCL2L15, BEST3, BIK, BMAL2, BMP7, BNC1, BRINP3, BRIP1, BSPRY, BUB1, C12orf56, C14orf39, C1orf226, C4BPB, C7orf57, C9orf152, CA9, CACNA1D, CADPS, CALB1, CALCA, CALCB, CALML5, CALN1, CAMK2B, CAPN8, CAPSL, CBLC, CBS, CBX2, CCDC102B, CCDC150, CCDC160, CCDC181, CCDC190, CCL11, CCL14, CCL18, CCL28, CCN6, CCNA1, CCNE1, CD40, CD72, CDC25A, CDC25C, CDC6, CDCA2, CDH2, CDH6, CDKN2A, CDT1, CEACAM5, CEACAM6, CEACAM7, CEL, CELF5, CELSR3, CENPF, CENPI, CFAP126, CFAP20DC, CFAP251, CFAP96, CFHR3, CFHR5, CFTR, CHEK1, CHIT1, CHL1, CHN2, CHRM3, CHRNA1, CHRNA5, CHRNA9, CHST6, CHST9, CIMIP1, CKAP2L, CLCA1, CLCA2, CLDN18, CLEC4A, CLEC5A, CLGN, CLRN3, CNGA3, CNIH3, COL10A1, COL11A1, COL22A1, COL23A1, COL8A1, COL9A3, COMP, COX7B2, CPB2, CPNE4, CRB1, CRP, CSPG5, CST1, CT45A1, CT83, CTAG1A, CTCFL, CTLA4, CTNND2, CTSE, CXCL11, CXCL17, CXCL5, CXCL6, CXCL8, CXCL9, CYP2E1, CYP4F11, CYP4Z1, CYTIP, DAPL1, DCX, DDIAS, DDIT4L, DDX25, DEPDC1, DEPDC1B, DIRAS2, DKK4, DLK1, DLL3, DLX1, DLX2, DMRT1, DMRT2, DNAAF4, DNAAF5, DNAH14, DNAH5, DNAI7, DNAJC12, DNALI1, DOK5, DPP10, DRC11, DSC3, DSG3, DTL, DUOX2, E2F5, E2F8, ECE2, ECT2, EEF1A2, ELAVL2, ELAVL3, ELFN2, ELOVL2, EN1, EN2, ENTHD1, EPHB1, EPHX3, EPHX4, EPS8L3, EPYC, ERBB4, ERCC6L, ERICH3, ERICH5, ERP27, ESM1, ESYT2, ETV4, EVA1A, F12, F13B, FABP6, FAM133A, FAM161A, FAM81B, FAXC, FBXO16, FCGR1A, FCGR3A, FCRL5, FDCSP, FGB, FGF14, FGF20, FGFR4, FKBP1B, FLRT3, FMO3, FN1, FOXA2, FOXD3, FOXE1, FOXG1, FOXM1, FREM2, FRK, FRMD5, FSIP1, FSTL5, FZD8, GABBR2, GABRA5, GABRB1, GABRB2, GABRG2, GAD1, GAGE4, GALNT14, GALNT6, GART, GBP5, GFPT2, GJB6, GLYATL2, GOLT1A, GPR143, GPR158, GPR15LG, GPR17, GPR37, GPR39, GPR65, GPR88, GPRC5A, GPRIN3, GPX2, GRHL3, GRIA2, GRIK3, GRIN2A, GRM8, GRP, GTSE1, GXYLT2, H3C2, H3C7, H4C8, HCAR2, HEPACAM2, HES6, HKDC1, HMGA2, HOXA1, HOXB6, HOXB8, HOXD1, HOXD3, HP, HRK, HS6ST2, HTN3, ICOS, IGF2BP3, IGFL1, IGSF9, IL13RA2, IL1RAP, IL20RB, IL21R, INA, INHBB, INHBE, INSM1, IQUB, ITGB6, ITGBL1, ITK, JAKMIP2, JPH1, JPH3, KBTBD12, KCNQ5, KCNS3, KCTD14, KHDRBS3, KIAA1549L, KIF14, KIF18A, KIF2C, KISS1R, KLHDC7B, KLHL14, KLHL35, KLHL6, KLK10, KLK5, KLK6, KLK7, KLK8, KNL1, KRT14, KRT15, KRT17, KRT20, KRT222, KRT23, KRT5, KRT6A, KRT6B, KRT7, KRT80, KRTCAP3, L1CAM, L1TD1, LBP, LEFTY1, LEMD1, LGALS4, LGALS7, LGR5, LGSN, LHX2, LHX8, LHX9, LILRB4, LIN28A, LIN28B, LOX, LRP2, LRRC15, LRRC31, LRRC34, LRRC3B, LRRN1, LRRN4, LRRTM4, LY6D, LY6H, LY6K, LYPD1, LYPD6B, MAB21L2, MACC1, MACROD2, MAEL, MAGEA1, MAGEA10, MAGEA11, MAGEA12, MAGEA2B, MAGEA4, MAGEA6, MAGEA9B, MAGEB2, MAGEC1, MAGED4B, MANEAL, MBL2, MCM10, MDH1B, MDM2, MEGF10, MEIOC, MGAT4C, MMP1, MMP3, MMP7, MND1, MPPED2, MSLN, MSR1, MST1R, MSTN, MTAP, MUC1, MUC16, MUC2, MUC4, MUC5B, MYBPC2, MYCN, MYRF, MYT1, MYT1L, NCAM2, NDP, NEFH, NEK2, NEMP1, NETO1, NFE2L3, NHLH2, NKAIN2, NKAIN4, NKX2-1, NKX2-2, NKX2-3, NLRC3, NMU, NOL4, NOX1, NOX4, NPTX2, NPW, NR1I2, NR5A2, NRG3, NRK, NRTN, NTM, NTS, NUF2, NXF2, NXF3, NXPH1, ODAM, OGDHL, OLFM3, OLR1, ONECUT2, OPCML, ORC1, OSBPL6, PACRG, PAGE2B, PALM3, PARPBP, PAX3, PAX6, PAX7, PAX9, PBK, PCDH19, PCDH8, PCDHA1, PCDHA9, PCDHB10, PCDHB16, PCDHB2, PCDHB3, PCDHB5, PCDHB6, PCDHB7, PCLO, PCSK1, PCSK9, PEG10, PEX5L, PHACTR3, PHKA1, PHLDA1, PI3, PITX2, PKIA, PKP1, PLAAT1, PLAGL2, PLCH1, PLEKHB1, PLEKHG4, PLEKHS1, PLK4, PLPP4, PNOC, POPDC3, POTEG, POU2AF1, POU2AF3, POU3F2, POU4F1, PRAME, PRDM13, PRMT5, PRR15L, PRSS21, PRSS33, PSTPIP2, PTH2R, PTHLH, PTP4A3, PTPN22, PTPRZ1, RAD54L, RALGPS1, RASGEF1A, RBFOX1, REG1A, REG1B, REG3A, REG4, RGS20, RIBC2, RNF182, RNF32, RNF43, RSPH1, RYR1, S100A7A, SACK1A, SCAND3, SCEL, SCG3, SCGB1A1, SCGB1D1, SCN1A, SCN2A, SDR16C5, SELL, SEMA3A, SERPINA7, SERPINB13, SERPINB3, SERPINB4, SERPINB5, SERPIND1, SERTAD4, SFMBT1, SFRP2, SFRP4, SFTA2, SFTPB, SGO1, SH2D1A, SHISA2, SHOX2, SIX1, SIX3, SIX6, SKA1, SLAMF7, SLC10A4, SLC16A2, SLC17A2, SLC35D3, SLC35F3, SLC35G2, SLC44A4, SLC44A5, SLC4A11, SLC4A8, SLC6A1, SLC6A14, SLC6A15, SLC6A20, SLCO1B1, SLCO1B3, SLFN13, SLITRK5, SLITRK6, SNTB1, SNTG1, SNTN, SNX20, SNX31, SOHLH2, SOWAHA, SOX1, SOX11, SOX2, SOX3, SP8, SPAG16, SPAG4, SPAG5, SPC25, SPINK1, SPINK6, SPMIP6, SPRR1A, SPRR1B, SRPX2, SST, SSX1, SSX2, SSX4, SSX7, ST18, ST6GALNAC5, ST8SIA3, ST8SIA5, STAG3, STC2, STK31, STK32A, SULF1, SULT1C2, SV2C, SYCP1, SYCP2, SYNDIG1, SYT13, SYT14, SYT17, TBX1, TCERG1L, TDO2, TDRD5, TDRKH, TEAD4, TESC, TFAP2B, TFEC, TFF1, TFF2, TFF3, TGFB2, TKTL1, TLL2, TM4SF4, TMC5, TMEFF2, TMEM108, TMEM132B, TMEM163, TMEM71, TMPRSS3, TMPRSS4, TMSB15A, TNFRSF11B, TNFRSF17, TNFSF11, TNFSF4, TNNT1, TOP1MT, TOX3, TPH1, TPTE, TREM1, TRIB3, TRIM29, TRIM31, TRIM9, TRNP1, TRPA1, TRPM3, TRPM8, TSHR, TTC29, TTC9, UBD, UGT1A8, UGT2B4, ULBP2, UMODL1, UNC5A, UPK3B, USH1C, USH2A, VGLL1, VIL1, VPREB1, VSNL1, VSTM2A, VTCN1, VWDE, WDR49, WDR72, WNK3, WT1, XAGE1B, XPO5, ZBBX, ZBED2, ZFP69B, ZFR2, ZIC1, ZIC2, ZNF114, ZNF300, ZNF311, ZNF334, ZNF544, ZNF560, ZNF667, ZNF750
